Paper: PMC4183229
Source: Rummagene, which extracts columns of genes from supplementary tables. Genes are given as human symbols even where the study used another organism, and not in the table's order.

Column: v1.xml-Table_1-Target
Genes (21): CALCA CCL1 CCL17 CCL5 CXCL10 CXCL11 CXCL13 CXCL9 IL10 IL13 IL17A IL1RN IL2 IL27 IL3 IL4 IL5 IL6 IL7 TIMP1 TREM1

Column: v1.xml-Table_1-Alternate_name
Genes (11): CCL11 CCL17 CCL3 CCL4 CCL5 CXCL1 CXCL11 CXCL12 CXCL2 CXCL9 ICAM1
